Paper: PMC10545623
Source: Rummagene, which extracts columns of genes from supplementary tables. Genes are given as human symbols even where the study used another organism, and not in the table's order.

Column: 10048_2023_724_MOESM1_ESM.docx-0-Gene
Caption: Clinic of the Department of Clinical Genetics at the Medical University of Lodz in 20**1**  Figure 1 Allele segregation in 10 families. Table 1 Gene panel of tNGS. Figure 2 Manhattan plot for wide association study of 132 genes from tNGS panel. The blue line indicates the threshold at level -log10=5 and the red line at level -log10=7.5. Table 2 52 extremely rare variant from genome DNA. The variants discussed in the discussion are marked with grey colour. Table 3 Statistics for variants in study group and the thousand polish genomes. Table 4 Rare mitochondrial variants from 54 Patients. Table 5 Prediction score for m.7937A>G variant by Mitimpct 3D. Figure 5 The number of SNPs within 0.1 Kb window size. SNP density was plotted by http://www.bioinformatics.com.cn/plot_basic_SNP_density_by_CMplot_107_en, an online platform for data analysis and visualization. (DOCX 324 kb)
Genes (131): SCN4B CHEK2 KLF11 BBS9 GLUD1 CDK4 NKX6-1 HNF1A ALMS1 FOXA2 HADH NOS1AP BBS2 GJA1 ANK2 FOXP3 CACNA2D1 SLC19A2 BBS1 ABCC9 BBS4 PAX4 DES BBS5 DPP6 FXYD2 HNF1B HNF4A CEL KCND3 SCN5A KCNQ1 MNX1 LRP5 CALM1 MKS1 RFX6 RYR2 GATA6 KCNA5 ONECUT1 MAFA KCNE5 ISL1 SDCCAG8 NKX2-2 KCNJ5 NEUROD1 PKP2 DSG2 NPPA BBS7 KCNH2 TMEM43 COL1A2 TMEM67 COL1A1 CACNA1C DSC2 TRDN BRCA1 BLK ABCC8 PRKAG2 SYT9 AIRE GJA5 DSP FOXA1 KCNE2 GPD1L SLC16A1 NKX2-5 SCN1B SLMAP UCP2 SCN3B SIRT1 ATN1 SNTA1 GRIK4 GLIS3 LMNA LMX1A MAFB GATA4 BAD CACNB2 CCDC28B TGFB3 SLC2A2 KCNE1 PDX1 AKAP9 CISD2 BBS12 SOX9 TTC8 HCN4 TRIM32 KCNJ8 ERN1 BBS10 IER3IP1 KCNE3 ARL6 TRPM4 SOX2 EIF2AK3 DKK1 SREBF1 CEP290 PAX6 PTF1A CTNNA3 NEUROG3 WFS1 CAV3 CHGA KCNJ2 PLN BRCA2 GCK INS G6PC2 JUP RANGRF SLC9A3 CHGB CASQ2 KCNJ11

Column: 10048_2023_724_MOESM1_ESM.docx-1-Unnamed_5
Genes (49): CENPE SCN1A NCAPD3 RELN ANK3 TBC1D24 BRAF DHCR24 VPS53 ALDH18A1 CNTNAP1 COL4A1 DCTN1 SCN3A ACO2 SYNJ1 SYNGAP1 POMGNT1 MAN1B1 PIGV SCN8A POMT2 SH3TC2 ADSL GALT KCNQ2 PAFAH1B1 ETHE1 GIGYF2 GALC RNASEH2B ATP7B SYNE1 SLC17A5 KIF1A ATM VLDLR COL6A3 NDST1 TPP1 ZNF335 ERCC2 VPS13B DHTKD1 SCN2A AARS1 AP4M1 WDFY3 PLCB1
